Paper: PMC10287573
Gene lists read by software from the paper's tables and supplementary files (Rummagene). Names were converted to human gene symbols, whatever the organism studied; row order is not kept.

Column: 216_2023_4684_MOESM2_ESM.xlsx-Table_S1-Table_S1
Caption: replicates and 474 proteins for D EVs (440 present in all replicates) (EMS2, Table **S1**)  Supplementary file2 (XLSX 61.1 KB)
Genes (554): APOA1 SAA4 RAP1B COL6A1 APCS CTSC EPB42 VIM PON1 VCP FGB MACROH2A1 H1-5 GRN NCCRP1 LBP CPA4 CD59 GSN BASP1 AFM STOM HAL SERPINA10 ABI3BP DMBT1 CTSB CPS1 MST1 COLEC10 HP GPI KRT36 PRDX2 SVEP1 LY6G6C F9 ITGA2B LCAT KLK5 HNRNPA1 PTBP1 S100A8 KRT85 CLIC1 MUC6 CD5L DNASE1L2 COL1A1 VTN ACLY EPB41 EIF4A1 SERPINB4 PDCD6IP ATP5F1A KRT6A ICAM3 KPRP PODXL TTR SPRR1B MFGE8 C4A ATP1A1 RPLP0 F5 CDH5 A2M PLA2G7 EFEMP1 LCP1 PFN1 FLNA CAVIN2 KRT14 KPLCE SLPI FERMT3 GPLD1 CFB PF4V1 F11R LGALS3BP CRNN HLA-DRB5 CFH MUC5AC KRTAP11-1 APMAP CNDP1 MMRN1 GP9 ORM1 CCT7 APOA2 ADGRG6 PROZ ANGPTL6 CFP ANXA3 EIF6 OIT3 PEBP1 GCA CD44 KRT18 LY6D FGG GGCT SLURP1 ANXA1 IGFALS AZGP1 ITIH4 AZU1 KRT3 SSR4 DSP PPBP PON3 TPM4 KRT8 CAP1 MPP1 CD47 TALDO1 FLG2 TF HLA-B SBSN SPP2 ITIH1 APOD CST6 CD37 ANPEP THBS4 CAPZA1 C7 CDH1 ALOX12B PROC MMP9 APOA4 LTF FLOT2 C5 HBB S100A9 IL36G DSG1 ITIH3 SELPLG MYL6 SLC14A1 PLBD1 KRT77 MMP2 DSC3 GC BLMH NHERF1 PLTP C1orf56 APEH PLXDC2 HRG MBL2 SRGN AMBP PCYOX1 FLNB PRTN3 LAMB1 PSMA6 VAT1 COL6A3 ANXA5 ARG1 TUBA4A NME1 TMSB4X KRT5 TGFBI FN1 MYH9 SDCBP KRTAP13-2 ITGAM CD14 WFDC12 KRT6C TMOD1 RETN GLIPR2 RAC2 GM2A S100A14 KRT9 ITGB2 GP5 MASP1 ADAM10 HABP2 PLG DCD PIGR SEMG2 DMTN C1RL CSTA VWF MUC2 SPTA1 KRT78 SERPINA6 CCT2 CP HLA-C NPM1 YWHAB A2ML1 TGM1 ITGB3 GLRX LGALS3 HSP90AA1 NEU2 FSCN1 CPN2 POF1B F11 WDR1 HNRNPU PTPRCAP HSPB1 FLOT1 CORO1C PKP1 VCAM1 PSMB5 GNB1 SLC2A1 CAMP HRNR ADAMTS13 DSG2 C4B_2 VASP TKT ANXA7 IGLL5 PSAPL1 KRT16 LUM GNB2 C9 ACTN1 GSS SPRR2G PRDX4 RDX LAMA2 PNP CD36 PCBP1 FABP5 TXN ACTN4 RACK1 MAN1A1 S100A7 CORO1A APOC3 FETUB HSPA8 PDLIM1 PPIA SLURP2 MARCKS ATP5F1B MPO HBA2 APOB S100A11 GDI2 VCAN FGA F13A1 C4BPB INHBC KRT31 SERPING1 TCP1 CANX RBP4 ALOXE3 SPTB SERPINA5 CPN1 CAT RELN SERPINA3 HNRNPK MASP2 F2 C1R APOM LAMC1 IQGAP1 CFL1 SDR9C7 LRG1 FCGBP HEG1 GAPDH SERPINC1 APOC1 MIF SERPIND1 PIP LYZ COMP STXBP2 C2 LDHB BPI PAICS PADI4 LCK P4HB GSDMA ALB ITIH2 KRT84 PECAM1 CCT4 SERPINF2 TPM3 PDIA3 SMR3B KRT6B HSPD1 SPTAN1 YWHAZ LDHA EEF2 PGK1 CALD1 KRT80 SERPINA7 MSN SLC4A1 LMNA ANTXR2 ARPC1B PSMB2 CLEC3B HSPG2 FCN3 KRT33B LTBP1 STX7 PPL KRT2 CALML5 MDH1 APOE RNASE3 SPN ACTR3 IVL FBLN1 COLEC11 KRT76 NHERF2 CTSH LRRC15 KRT1 EMILIN1 C16orf54 ANK1 SERPINA4 GNAI3 MNDA CFHR2 PRDX1 GPX3 THBS1 NID1 PROS1 PSMA1 SELENOP PLA2G2A TRAP1 CDSN COL1A2 CPB2 IDH1 SFN PLEC GSTP1 HGFAC HSP90B1 KRT4 PGLYRP2 PRDX6 F12 SERPINB3 TGM3 SSC5D DSC1 C3 C1QC ADD1 ECM1 HNRNPH1 KRT23 ENO1 BST1 SHBG TNC PZP VDAC1 CFHR1 SPRR3 FLG AGT JUP C4BPA ATRN CEACAM8 PKM CTSD SERPINB12 KRT7 KRT17 HMCN1 HNRNPA2B1 SNCA PSMB7 HPX CLU AHNAK BPIFB1 TGM5 TAGLN2 C1QA GP1BB CST4 CASP14 PCOLCE C6 MUC5B BSG APOC4 SERPINF1 VCL PSMB6 EZR COL6A2 RAB7A APOL1 CFHR4 SPINK5 RAB5C TUBB DMKN ASAH1 SELL CALML3 APOH ZYX BCAM CRTAC1 C8B MUC16 LGALS7B CFI KNG1 ANXA2 APOF QSOX1 LCN2 PRG4 PTPRC TUBB1 HSPA2 CAPN1 JCHAIN GAA TLN1 SEMG1 ITGB1 F13B GNAI2 ALAD ADD2 UBA1 MDH2 TPI1 PF4 IGFBP3 PSMB1 KLK7 AHSG KRT86 EPPK1 TUBA1C RAB8B TREX2 LYPD3 SAA1 FBLN5 CFHR5 CRCT1 LOC100996750 TFRC HSPA5 CTSG PSMA5 RPSA ELANE C1QB YWHAG LPA SCGB1D2 FCN2 YWHAE KRTAP13-4 KRT10 A1BG ITGA6 HLA-A KRT13 TUBA1B CDH13 SRC SERPINB5 F10 GGH SERPINA1 PARK7 LCN1 KLKB1 ILK HPR H4C4 ALDOA C1S C8A B2M C8G
